Paper: PMC3917973
Gene lists read by software from the paper's tables and supplementary files (Rummagene). Names were converted to human gene symbols, whatever the organism studied; row order is not kept.

Column: v1.xml-Table_1-Gene
Genes (11): HRAS, SDHAF2, SDHC, TMEM127, VHL, SDHB, NF1, MAX, SDHD, RET, SDHA
